Source: Rummagene, which extracts columns of genes from supplementary tables. Genes are given as human symbols even where the study used another organism, and not in the table's order.

Genes (8): CD2, CD4, CD5, CD68, CD7, CD8A, NCAM1, TNFRSF8
Column: diagnostics-10-00629.nxml--Round
Caption: how it helped us differentiate between different types of cutaneous lymphomas is found in **Table 1**  Track-record of the pathology diagnosis2nd BiopsyCD4CD8CD20CD68CD303rd biopsyCD7CD2CD5CD56Granzyme BKi-67

Paper: PMC7555261
